Paper: PMC4091791
Gene lists read by software from the paper's tables and supplementary files (Rummagene). Names were converted to human gene symbols, whatever the organism studied; row order is not kept.

Column: pgen.1004461.s014.xlsx-Sheet1-Gene_label_trans
Caption: **Table S7**  Significant trans effects of non-synonymous SNPs (5%FDR).(XLSX)  Click here for additional data file
Genes (8): AVP BEND4 CCM2 H2AX IRAG2 NDUFS1 SEM1 TPD52L2

Column: pgen.1004461.s012.xlsx-significant_cis_effects_of_GWAS-Gene_ID
Caption: **Table S5**  Co-localization of variants associated to complex traits and diseases with variants significantly associated to gene expression in cis (5%FDR).(XLSX)  Click here for additional data file
Genes (505): ABCC4 ABCF1 ABHD12 ACOXL ACSS2 ACTA2 ACTMAP ADAM19 ADAMTS7 ADAP2 ADCY3 ADO AFG2B AGER AGPAT1 AHI1 AHRR AIF1 ALDH5A1 ALDH9A1 ALOX5 AMT ANAPC13 ANXA1 ANXA2 AP3D1 APH1B ARHGAP27 ARHGEF3 ARL3 ARL5B ASNS ATE1 ATG16L1 ATP1B1 ATP5MC1 ATP5MC2 ATP5MK ATP6V1G2 ATPAF1 BAIAP2L1 BANK1 BANP BARD1 BCR BEGAIN BIN1 BIRC7 BLK BMAL1 BMF BORCS7 BRD3 BRSK1 C12orf43 C1QTNF4 C1orf115 C5 C9orf72 CAB39L CABYR CACNB3 CALCOCO2 CARD9 CAV1 CAV2 CBS CCDC88B CCNA2 CCND1 CCND3 CCR1 CCR7 CCS CD37 CD6 CD9 CDC42SE1 CDH1 CDKN1A CENPM CEP63 CEP89 CEPT1 CERS2 CETP CHRNA5 CHRNB1 CHST10 CHST3 CIAO3 CISD2 CLEC2D CLN3 CNN2 COG7 CPEB4 CPLANE2 CPNE1 CPT1A CREB5 CRIPT CSK CTH CTSH CTSK CTSS CWF19L1 CXCL10 CYP11A1 CYP4V2 DAP DARS1 DBNDD1 DCTN5 DDR1 DDRGK1 DDT DENND1B DERA DEXI DGKD DGKQ DHCR7 DHX38 DHX57 DIP2B DNAAF9 DNAJC27 DNLZ DNM3 DNMT3A DPF2 DPH5 DPYS DRC4 DRG2 DSE DXO EAF2 EDEM2 EEF1AKMT3 EFCAB11 EGFR EIF2B2 EIF2S2 ELL3 ELP5 EMC1 ENPP2 EPS15 ERAP1 ERAP2 ERGIC3 ETS2 EXOSC5 EXOSC9 EXTL2 FADS1 FAH FAM167A FAM174B FAM43A FBXO28 FCRL3 FERRY3 FES FIGNL1 FKRP FLOT1 FTSJ3 FUT4 GAB2 GABBR1 GFI1 GGCX GGT7 GIT1 GLMP GLT8D1 GMEB2 GNA12 GNA15 GNAI3 GNGT2 GNL3 GOSR2 GPR146 GRM8 GRTP1 GSDMB GSDMD GSR GSS GTF2E2 HACD3 HAGH HAGHL HDDC3 HES4 HLA-A HLA-C HLA-DOA HLA-F HLA-G HNRNPC HOXB2 HROB ICA1L ICAM4 IER3 IL12A IL12RB1 IL18R1 IL19 IL1A IL1B IL1R2 IL23R IL2RB IL32 ILDR1 INPP5E INS-IGF2 INTS12 IQCB1 IREB2 IRF4 IRF5 ISM2 ITGAM ITGAX ITPA ITPR1 IVD JAK2 JAZF1 JMJD4 KAT8 KCTD10 KHDRBS3 KLHDC8B KLHL36 L3MBTL3 LAMP3 LARS2 LAT LCT LDAH LDHC LIG3 LIPT1 LMAN2L LOC124903372 LRFN4 LRRC75B LRRFIP2 LSM1 LST1 LTBR MAMSTR MANBA MAP2K5 MAP4 MAPDA MAU2 MCMBP MCTP1 MED20 MED8 METTL26 MFHAS1 MICB MKRN2 MLH3 MMAB MPI MRM2 MRPL34 MRPS34 MRPS9 MRS2 MTHFR MTMR3 MUC1 MXI1 MYB MYEOV MYL2 MYRF NAAA NAGA NARF NCAPD2 NCF4 NCR3LG1 NDUFB1 NELFE NEMP1 NICN1 NLRP2 NLRP7 NME6 NPC1 NR1H3 NRBP2 NSF NT5DC2 NTNG1 NUDT2 OPTN ORMDL3 OSCP1 OXNAD1 P4HA2 P4HTM PACSIN2 PADI4 PAM PARP10 PCNX1 PDGFB PDS5B PDXDC1 PER3 PEX6 PGP PIF1 PIGC PIGF PIGN PIGP PIH1D1 PIK3IP1 PKHD1L1 PLA2G15 PLCB2 PLEC PLEKHA7 PLEKHJ1 PLG PLTP PMF1 POC5 POLN POLR1D POMC POU2AF3 POU3F1 PPARG PPM1F PRKAB2 PRKCZ PRMT7 PROCR PSTPIP1 PTBP2 PTGER4 PTH2 PYGB RAB24 RABGEF1 RAD51C RASGRP1 RBM6 RBMS2 RHBDL1 RIC8A RMI2 RNASET2 RNF212 ROMO1 RPUSD4 S100A10 S100A13 SAA4 SACK1C SCAMP2 SCAND1 SCMH1 SEPTIN2 SERF2 SETD9 SF1 SFMBT1 SHB SKAP1 SKAP2 SKIC2 SLC15A2 SLC18B1 SLC22A5 SLC25A16 SLC2A8 SLC67A1 SLC7A1 SMARCA4 SMARCC1 SMARCE1 SMDT1 SMPD2 SNRPC SNUPN SOCS5 SP110 SP140 SPATA2 SPATC1L SPATS2L SPI1 SPINT2 SPNS1 SPOCK2 SPRED1 SPRYD4 SRR SSR2 ST3GAL4 ST7L ST8SIA5 STAT4 STAT6 STIM2 STX2 STX4 STXBP5 SUOX SUPT4H1 SUPV3L1 SYNGR1 TAP2 TAPBPL TBKBP1 TCF19 TCF7 TCL1A TCP11 TEAD2 TFCP2 TGFBRAP1 TGM5 THEM4 TIMP2 TIPRL TMBIM1 TMEM116 TMEM258 TMEM38B TMEM50A TMEM80 TMEM91 TNFRSF10A TNFRSF14 TNFSF13 TNFSF14 TNIK TNPO3 TP53INP1 TRAF3 TRIM4 TRIM47 TRIP11 TRMO TRPC4AP TSFM TSPAN3 TSPO TTC12 TTC3 TTC39B TUFM TYMP UBA7 UBASH3A UBE2E3 UIMC1 ULK3 UQCC1 UQCR10 USP14 USP39 UVSSA VAMP5 VAMP8 VARS2 VASP VNN2 VPS41 WDR41 WDR6 WDR86 WDR97 WDSUB1 XKR6 ZFAND2A ZFAT ZFP90 ZNF205 ZNF264 ZNF341 ZNF544 ZNF589 ZNF593 ZNF668 ZPBP2

Column: pgen.1004461.s012.xlsx-significant_cis_effects_of_GWAS-Gene_Symbol
Genes (520): ABCC4 ABCF1 ABHD12 ACOXL ACSS2 ACTA2 ACTMAP ACTN3 ADAM19 ADAMTS7 ADAP2 ADCY3 ADO AFG2B AGER AGPAT1 AHI1 AHRR AIF1 ALDH5A1 ALDH9A1 ALOX5 AMT ANAPC13 ANXA1 ANXA2 AP3D1 APH1B ARHGEF3 ARL3 ARL5B ASNS ATE1 ATG16L1 ATP1B1 ATP5MC1 ATP5MC2 ATP5MK ATP6V1E2 ATP6V1G2 ATPAF1 B3GALT4 BAIAP2L1 BANK1 BANP BARD1 BCKDHA BCR BEGAIN BGLAP BIN1 BIRC7 BLK BMAL1 BMF BORCS7 BRD3 BRSK1 C12orf43 C1orf115 C5 C9orf72 CAB39L CABYR CACNB3 CALCOCO2 CARD9 CAV1 CAV2 CBS CCDC88B CCNA2 CCND1 CCND3 CCR1 CCR7 CCS CD37 CD6 CD9 CDC42SE1 CDH1 CDKN1A CENPM CEP63 CEP89 CEPT1 CERS2 CETP CHRNA5 CHRNB1 CHST10 CHST3 CHURC1 CIAO3 CISD2 CLEC2D CLN3 CNN2 CNPY2 COG7 CPEB4 CPLANE2 CPNE1 CPT1A CRCP CREB5 CRIPT CSK CTH CTSH CTSK CTSS CWF19L1 CXCL10 CYP11A1 CYP4V2 DAP DARS1 DBNDD1 DCTN5 DDR1 DDRGK1 DDT DENND11 DENND1B DERA DEXI DGKD DGKQ DHCR7 DHX38 DHX57 DIP2B DNAAF9 DNAJC27 DNLZ DNM3 DNMT3A DPF2 DPH5 DPYS DRC4 DRG2 DSE DUSP14 DXO EAF2 EDEM2 EEF1AKMT3 EFCAB11 EGFR EID1 EIF2B2 EIF2S2 ELL3 ELP5 EMC1 ENPP2 EPS15 ERAP1 ERAP2 ERGIC3 ETS2 EXOSC5 EXOSC9 EXTL2 FADS1 FAH FAM167A FAM174B FAM43A FBXO28 FCRL3 FDX2 FERRY3 FES FIGNL1 FKRP FLOT1 FTSJ3 FUT4 GAB2 GABBR1 GFI1 GGCX GGT7 GIT1 GLMP GLT8D1 GMEB2 GNA12 GNA15 GNAI3 GNGT2 GNL3 GOSR2 GPR146 GRM8 GRTP1 GSDMB GSDMD GSR GSS GSTT1 GTF2E2 H2BC3 HACD3 HAGH HAGHL HDDC3 HES4 HLA-A HLA-C HLA-DOA HLA-DPA1 HLA-DPB1 HLA-DQB2 HLA-F HLA-G HNRNPC HOXB2 HROB ICA1L ICAM4 IER3 IL12A IL12RB1 IL18R1 IL19 IL1A IL1B IL1R2 IL23R IL2RB IL32 ILDR1 INPP5E INS INTS12 IQCB1 IREB2 IRF4 IRF5 ISM2 ITGAM ITGAX ITPA ITPR1 IVD JAK2 JAZF1 JMJD4 KAT8 KCTD10 KHDRBS3 KLHDC8B KLHL36 L3MBTL3 LAMP3 LARS2 LAT LCT LDAH LDHC LIG3 LIPT1 LMAN2L LRFN4 LRRC75B LRRFIP2 LSM1 LST1 LTBR MANBA MAP2K5 MAP4 MAPDA MAU2 MCMBP MCTP1 MED20 MED8 METTL26 MFHAS1 MICB MKRN2 MLH3 MMAB MPI MPV17L2 MRM2 MRPL34 MRPS34 MRPS9 MRS2 MTHFR MTMR3 MUC1 MXI1 MYB MYEOV MYL2 MYRF N4BP2L2 NAAA NAGA NARF NCAPD2 NCF4 NCR3LG1 NDUFB1 NELFE NEMP1 NICN1 NLRP2 NLRP7 NME6 NPC1 NR1H3 NRBP2 NSF NT5DC2 NTNG1 NUDT2 OPTN ORMDL3 OSCP1 P4HA2 P4HTM PACSIN2 PADI4 PAM PARP10 PCNX1 PDGFB PDS5B PECAM1 PER3 PEX6 PGP PIF1 PIGC PIGF PIGN PIGP PIH1D1 PIK3IP1 PKHD1L1 PLA2G15 PLCB2 PLEC PLEKHA7 PLEKHJ1 PLG PLTP POC5 POLN POLR1D POMC POU3F1 PPARG PPM1F PPT2 PRKAB2 PRKCZ PRMT7 PROCR PSMB9 PSTPIP1 PTBP2 PTGER4 PTH2 PYGB RAB24 RABGEF1 RAD51C RASGRP1 RBM6 RBMS2 RHBDL1 RIC8A RMI2 RNASET2 RNF212 ROMO1 RPUSD4 S100A10 S100A13 SAA4 SACK1C SCAMP2 SCAND1 SCMH1 SCO2 SERF2 SETD9 SF1 SFMBT1 SHB SKAP1 SKAP2 SKIC2 SLC15A2 SLC18B1 SLC22A5 SLC25A16 SLC2A8 SLC67A1 SLC7A1 SMARCA4 SMARCC1 SMARCE1 SMDT1 SMPD2 SNRPC SNUPN SOCS5 SP110 SP140 SPATA2 SPATC1L SPATS2L SPI1 SPINT2 SPNS1 SPOCK2 SPRED1 SPRYD4 SRR SSR2 ST3GAL4 ST7L ST8SIA5 STAT4 STAT6 STIM2 STX2 STX4 STXBP5 SUOX SUPT4H1 SUPV3L1 SYNGR1 SYS1 TAP2 TAPBPL TBKBP1 TCF19 TCF7 TCL1A TCP11 TEAD2 TFCP2 TGFBRAP1 TGM5 THEM4 TIMP2 TIPRL TMBIM1 TMEM116 TMEM258 TMEM38B TMEM50A TMEM80 TMEM91 TNFRSF10A TNFRSF14 TNFSF12 TNFSF14 TNIK TNPO3 TP53INP1 TRAF3 TRIM4 TRIM47 TRIP11 TRMO TRPC4AP TSFM TSPAN3 TSPO TTC12 TTC3 TTC39B TUFM UBA7 UBASH3A UBE2E3 UIMC1 ULK3 UQCC1 UQCR10 USP14 USP39 UVSSA VAMP5 VAMP8 VARS2 VASP VNN2 VPS41 WDR41 WDR6 WDR86 WDR97 WDSUB1 XKR6 ZFAND2A ZFAT ZFP90 ZNF205 ZNF224 ZNF264 ZNF341 ZNF544 ZNF589 ZNF593 ZNF668 ZPBP2

Column: pgen.1004461.s010.xlsx-Table_S2_xls-Gene_label
Caption: , Table S2, **Table S3**  Significant trans-eQTLs (5%FDR).(XLSX)  Click here for additional data file
Genes (45): AVP BEND4 BRI3BP CCDC28B CCM2 CCR6 CD6 CD74 CDH1 CDK5RAP1 CRISP1 CSNK2A1 CYP1B1 DCAF16 DUSP22 EPHB1 ERG FGFBP2 FSHR FYN GCNT1 GIMAP4 GIMAP5 GIMAP6 H2AX IL37 IRAG2 IRF7 LPIN1 MSX1 NDUFS1 NME8 PARP2 RNASE6 RTF1 SEM1 SLC44A1 SLC47A1 SPTBN4 STX19 STX6 SUSD1 TNFSF14 TPD52L2 USP4

Column: pgen.1004461.s010.xlsx-Table_S2_xls-Gene_Symbol
Caption: , Table S2, **Table S3**  Significant trans-eQTLs (5%FDR).(XLSX)  Click here for additional data file
Genes (45): AVP BEND4 BRI3BP CCDC28B CCM2 CCR6 CD6 CD74 CDH1 CDK5RAP1 CRISP1 CSNK2A1 CYP1B1 DCAF16 DUSP22 EPHB1 ERG FGFBP2 FSHR FYN GCNT1 GIMAP4 GIMAP5 GIMAP6 H2AX IL37 IRAG2 IRF7 LPIN1 MSX1 NDUFS1 NME8 PARP2 RNASE6 RTF1 RUBCNL SLC44A1 SLC47A1 SPTBN4 STX19 STX6 SUSD1 TNFSF14 TPD52L2 USP4

Column: pgen.1004461.s015.xlsx-Sheet1-Gene_label_trans; pgen.1004461.s015.xlsx-Sheet1-Gene_symbol_trans
Caption: **Table S8**  Significant trans effects of variants associated to complex traits and diseases (5%FDR).(XLSX)  Click here for additional data file
Genes (9): BEND4 CCDC28B CD74 CSNK2A1 DCAF16 ERG NDUFS1 PARP2 TPD52L2

Column: pgen.1004461.s011.xlsx-Trans_effect_of_cis_eqtls_5FDR-Gene_label_cis
Caption: **Table S4**  Significant trans effects of cis-eQTLs (5%FDR).(XLSX)  Click here for additional data file
Genes (25): ACLY ADAMTS7 ASF1A BATF3 BRWD1 CAT E2F7 FTH1 GNA15 HLA-C HLA-G HMX2 IRF4 MPDU1 NISCH PIDD1 PLEKHG2 PNKP PSMG1 RAB5B S1PR4 SLC45A3 TRAPPC5 ZNF696 ZNF79

Column: pgen.1004461.s011.xlsx-Trans_effect_of_cis_eqtls_5FDR-Gene_cis
Caption: **Table S4**  Significant trans effects of cis-eQTLs (5%FDR).(XLSX)  Click here for additional data file
Genes (26): ACLY ADAMTS7 ASF1A BATF3 BRWD1 CAT CCL5 E2F7 FTH1 GNA15 HLA-C HLA-G HMX2 IRF4 MPDU1 NISCH PIDD1 PLEKHG2 PNKP PSMG1 RAB5B S1PR4 SLC45A3 TRAPPC5 ZNF696 ZNF79

Column: pgen.1004461.s011.xlsx-Trans_effect_of_cis_eqtls_5FDR-Gene_label_trans
Caption: **Table S4**  Significant trans effects of cis-eQTLs (5%FDR).(XLSX)  Click here for additional data file
Genes (89): ADGRG2 ALOX5AP ANTXR2 ANXA2R ATP6V1C2 AVP BEND4 CABP7 CAMK1 CCM2 CCR6 CD38 CD6 CD83 CDH1 CIPC CLNK COQ8A CRISP1 CYB561A3 CYP1B1 DAAM1 DCAF16 DMKN EEIG1 EFNA1 ELL3 EPHB1 FCRL5 FES FGFBP2 FYN GBP4 GCNT1 GGA3 GIMAP4 GIMAP5 GIMAP6 GLG1 GNG11 GNG8 GSTA4 IFNG ILK IRAG2 IRF7 JAK1 LMO4 LPIN1 LYAR MSX1 NARF NDUFS1 NME8 NPSR1 PARP2 PBX3 PCNX1 PON2 PTK2 PUS7 RAB37 RAF1 RFC2 RNASE6 RNLS SEM1 SLC15A3 SLC44A1 SLC47A1 SMAGP SNTB1 SPEM1 SPTBN4 STK17B SUSD1 SYT17 TET1 TLCD5 TMEM14A TNFRSF21 TNFSF14 TNFSF4 TPD52L2 TRNT1 UPF2 USP4 ZBED2 ZNF292

Column: pgen.1004461.s011.xlsx-Trans_effect_of_cis_eqtls_5FDR-Gene_trans
Caption: **Table S4**  Significant trans effects of cis-eQTLs (5%FDR).(XLSX)  Click here for additional data file
Genes (88): ADGRG2 ALOX5AP ANTXR2 ANXA2R ATP6V1C2 AVP BEND4 CABP7 CAMK1 CCM2 CCR6 CD38 CD6 CD83 CDH1 CIPC CLNK COQ8A CRISP1 CYB561A3 CYP1B1 DAAM1 DCAF16 DMKN EEIG1 EFNA1 ELL3 EPHB1 FCRL5 FES FGFBP2 FYN GBP4 GCNT1 GGA3 GIMAP4 GIMAP5 GIMAP6 GLG1 GNG11 GNG8 GSTA4 IFNG ILK IRAG2 IRF7 JAK1 LMO4 LPIN1 LYAR MSX1 NARF NDUFS1 NME8 NPSR1 PARP2 PBX3 PCNX1 PON2 PTK2 PUS7 RAB37 RAF1 RFC2 RNASE6 RNLS RUBCNL SLC15A3 SLC44A1 SLC47A1 SMAGP SNTB1 SPEM1 SPTBN4 STK17B SUSD1 SYT17 TLCD5 TMEM14A TNFRSF21 TNFSF14 TNFSF4 TPD52L2 TRNT1 UPF2 USP4 ZBED2 ZNF292
